Paper: PMC6381130
Source: Rummagene, which extracts columns of genes from supplementary tables. Genes are given as human symbols even where the study used another organism, and not in the table's order.

Column: 41598_2019_Article_38691.nxml--Gene_symble
Caption: on total RNA isolated from primary human renal fibroblasts infected with the UPEC strain CFT07**3**  Quantitative real-time PCR data for CFT073 compared to unstimulated renal fibroblastsIL-1βNOD2CXCL10CXCL9PTCH1TET1PLCB2CPEB1
Genes (7): PTCH1, TET1, CXCL9, PLCB2, CXCL10, NOD2, CPEB1

Column: 41598_2019_38691_MOESM2_ESM.xlsx-CFT073_vs_Unstimulated_Up-upregulated
Caption: CFT073. In total 1196 gene entities were upregulated and 509 gene entities (Supplementary Table **S1**)  Supplementary Table S1
Genes (921): MCOLN2, CHST15, SLFN12, IFIT3, CDKN2D, ALAS1, TTC38, ATP1B2, ZFYVE26, SLFN13, IFI27, MOB3C, RAP2C, APOL6, LGALS9C, CYP7B1, ATP13A3, XIRP1, AUTS2, SIRPG, ELF3, NOD2, HELB, WHAMM, POU3F2, TRPA1, BTG3, AZIN2, GNA15, FRMD3, KLF5, RSPO3, IFI35, ALKAL2, STX11, KLF9, BTN3A1, MPDU1, OPTN, ADAM17, CXCL10, H2BC21, SGK1, STEAP1, TRAPPC3L, MSX1, C11orf52, NCEH1, DENND3, B3GALT2, LYPD1, EHD4, HCAR3, HIVEP2, UBQLNL, PML, DOCK4, CMTR1, MFSD12, CALHM5, CFAP206, TNFSF10, CLIC6, RORB, TESK2, CSF3, RUNX3, RABGAP1L, MARCHF3, HIF1A, HLA-A, DNAJB13, C5orf15, CARD14, IFI16, FAM124A, TENT4A, BAHCC1, IRAK2, APOL4, MYADML2, CTNNBL1, CXCL11, MT1G, TRAF2, GCNT1, RAD9A, C3, CARD6, EBF3, RNF217, RUBCN, NGF, UBE2L6, GLCCI1, SERPINB2, XIAP, RND1, MYH7, NECTIN2, FYB1, ADORA2A, PLA1A, UGP2, NT5C3A, HEATR9, EID3, ACKR4, CEMIP2, RAB8B, CCL11, VPS54, APOLD1, LAP3, ENPEP, SECISBP2L, MUSTN1, NDUFA9, IRF1, BLZF1, SLC18B1, FAM107A, ALCAM, SLA, TREX1, TMX1, SLC8A2, MASTL, RNF148, IL7, LGALS9, MORC3, TRIM14, IL22RA1, MX1, BRIP1, MAP3K8, BTN3A2, TMEM62, CCL20, FCGR2A, TBX19, APOBEC3D, ACSL5, IL15, CCNL1, SLC2A6, CCDC71L, CTRL, KRTCAP3, DUSP5, JAK2, PARP10, ELOVL3, WARS1, CCL19, TRAF1, RNF122, PARP12, TRIM36, SUSD6, LACTB, LRCH1, MX2, DTX3L, TBX3, SMOX, SP140L, CRYBA4, PDCD1LG2, MT1B, DCP1A, NRIP3, ELOVL6, CCL3L3, ZC3H12A, OSMR, STING1, SPTBN5, PRDM1, SLCO3A1, NTN1, FRMPD3, XAF1, LAMA1, PMAIP1, USP17L1, TNFAIP6, IKZF2, LYRM4, KCNJ18, OASL, PTN, RELB, SOD2, SLC25A37, RNF149, CBX4, BHLHE41, RSBN1L, USP18, TFPI2, BLOC1S3, ELMO2, TRIM25, IGFLR1, THAP3, TNFRSF6B, PSMA4, ZNF641, TAPBP, TLR3, TNFRSF8, GUCY1A1, NFKBIZ, RFX2, HIP1R, RBM20, TSPAN33, CASP7, KDR, RBM43, IL7R, BMAL2, DDX52, RIMS2, MAK, LCP2, SLC23A1, CSF1, TGIF2, CCND3, G0S2, SH3BP2, ADCY4, GCH1, PDPN, SLC1A3, AFF1, DNAJA1, TLR4, CHRNB1, ZNFX1, IFITM3, CA13, SLFN11, CDC25B, LOC728743, RGS20, AQP9, DBNL, PARP9, CFAP161, HCK, DENND2D, RAB43, CARD16, RAB12, SLC15A3, TIMD4, GBP5, SLC39A8, MIIP, CGAS, GCNT4, PRRG1, IGF1, ENTREP3, ETV6, CNDP2, CASP10, CLDN23, STIMATE, HELZ2, HLA-DOB, EBI3, CYTH1, MYB, NPAS2, CNTN2, MOB3B, IRAK3, RNF19A, ANGPTL1, FBXO6, OGFR, PIWIL4, ZNF267, PRKD2, TIPIN, CD38, PNRC1, PLEKHA4, PPP2R2A, JPH2, UBE2Z, BRCA2, MTHFD2L, CD40, GJD3, DDX60, BCL2A1, EDN1, MAFF, TMEM217, SLAMF8, RTP4, CD3E, STOML1, TM4SF1, SSTR2, RGS16, ZBTB42, MZB1, HLA-B, NINJ1, IBSP, EIF2AK2, UNC93B1, OGFRL1, GFPT2, RELA, ZNF224, GTPBP2, SLC11A2, DNER, SLC26A4, CSTF3, WASHC4, TNIP1, NFKBIA, FPR2, DDO, SCPEP1, C3AR1, RXFP1, GBP2, ATXN1, SPDYE5, GMPR, PDZRN3, RBCK1, SH2D1B, FAM167B, SUOX, OAS2, BLTP3A, PPA1, HS3ST3B1, IFNL1, ANXA2R, RNF114, RHOH, TRIM22, TAP1, LHFPL1, IL1RN, CCL13, CFB, PI4K2B, HLA-F, APOBEC3F, ANGPTL4, SAMD4A, MT1HL1, SLC41A2, CHST11, CMPK2, VEGFC, STAT1, PARP4, SLC16A4, TDRD7, CCL1, SHOX2, HIVEP3, PARP8, CYP7A1, MEP1B, VCAM1, USP28, IL6, NMI, PSMA6, TLNRD1, MYO10, RNF24, PIK3R3, GLYATL1, RNF19B, NOCT, POU3F4, POPDC2, FGD6, MCUB, CXCL1, ETV7, H2AC19, NNMT, CSRNP2, RIPK1, ZAR1L, MSC, USP49, TRIM56, ISG15, STARD8, TGM1, C3orf38, NUB1, PDE4B, MVB12B, ELOVL7, RNF213, SQOR, LMO2, BATF2, VSTM1, RFLNA, NCOA7, PIM3, PANX1, SYNE1, MT1E, NFKB2, GKAP1, CCL7, IFI44, SLC71A1, RBBP6, CACNA1A, N4BP1, ERAP2, OR52E8, BEST3, TAB2, THEMIS2, RBMXL1, PHF11, CNP, KDM6A, ARL9, IL18R1, CYP27B1, RBMS2, SCARF1, SECTM1, IDO1, JAK3, TRIM5, LIF, ENKUR, RNF138, ACSL4, SLC25A28, LPAR6, TLR7, MELK, KCNS3, FAS, THBS3, TRIM21, ASCL2, TMEM171, FGF20, HSD11B1, CCDC170, QKI, PAPLN, TCAF2, HOXD3, L2HGDH, ERAP1, PATL2, PTX3, IRF2, SAMD9L, CSRNP1, CCL4L2, POLA2, PSME2, CCL5, DRAM1, MICB, RBM47, SAMTOR, STEAP2, CHRNA1, DNPEP, ZNF107, RARRES1, CCDC117, SERPING1, APOBEC3G, CHST2, ELF1, CBR3, IFITM1, C2orf66, IL4I1, SIGLEC16, TJP2, NUDCD1, PSTPIP2, BIRC3, TMEM106A, GSDMD, ZBED1, WIPF3, RAB20, CXCL16, CCRL2, TCIM, CCNJ, ITIH4, NPC1L1, AREG, IFIH1, C21orf91, AGBL2, GPR37L1, RIPOR3, SOCS1, C4B, RIPK2, STAP2, RCAN1, C11orf86, LAG3, IFNB1, FMNL3, SAMHD1, KLHDC7B, RHBDF2, IFI6, AKAP7, PSMB8, RHEX, FRMD4A, MRGPRX4, ABCG5, MMP1, BTG1, MCC, ATXN7, WTAP, SLC51A, KCNJ12, LMO4, ZFHX3, HSCB, DTX4, HAPLN3, KCNE5, C19orf12, KCTD14, PPM1J, GRAMD1C, FGFR1, TRIM38, APOL2, GPR180, GJA4, PNKD, DUSP26, DDX60L, B3GNT2, TTC39A, KIF5C, SAMD9, CCL3, GTPBP1, SSTR5, CXCL8, VXN, FGF2, GCA, UBXN2A, MCTP2, LBR, TNFAIP2, TMEM60, RTL3, MRGPRX3, FLT3LG, BAZ1A, PCDH17, DRD4, CGNL1, CSAG1, ESR1, MID1, MEIS1, EXOC3L4, ATF5, TWIST2, NR4A3, ZC3HAV1, LRRN3, BST2, HSH2D, UXS1, CFLAR, LGMN, S1PR3, AMPD3, KCNJ15, TRIM31, CCL8, SP140, C6orf58, AIPL1, GPD2, DUSP8, GAREM1, LYSMD2, CFH, CD82, TNFAIP8, SLFN5, ICAM4, SMAP2, TAP2, CCL2, RPS6KA5, FUT4, SIRPA, PHACTR4, IFIT2, TEX29, HDX, CYLD, GBP7, PPP4R4, ZCCHC2, TEP1, SFT2D2, SCML1, CD7, FAM241A, C17orf67, WNT4, PSMB10, APOBEC3B, VAMP5, CPED1, IL3RA, ELOVL2, IL18BP, NAMPT, TMEM229B, CEP350, OAS3, GNB4, ADAR, IFI44L, ZNF710, NUP62, TNIP3, H2AC7, IRF9, CXCL2, B4GALT5, IL1A, PLSCR1, GUCD1, GPR84, GTF2B, RSAD2, IKBKE, PSMA3, SRGAP2, MAP3K5, IL15RA, CACNA1I, TIA1, KIAA1217, SYTL3, RAPGEF3, RASGRP3, MCL1, CD274, HK2, EGF, DENND5A, IFNAR2, SLCO5A1, CDRT15, BTC, EREG, FCRL1, GBP1, ACOD1, TRIM69, IFIT1B, FBXL7, LST1, CXCL9, ING1, NOD1, CASP1, ARL5B, AIM2, SPARCL1, CD47, ZMYND15, TRAFD1, PNPT1, NKX3-1, LGALS8, TICAM1, MAML2, DHX58, ASAH2, BIRC2, TAFA2, TTC39B, FMR1, ANO2, FKBP1B, PARP14, PCLO, TNFRSF1B, IL17C, GSAP, CFHR3, MT1X, LRCH2, CEP57L1, STAT2, RND3, BAZ2A, ERICH3, RCSD1, ANTXR2, TBC1D1, BCL2L13, ZNF618, NUAK2, PPP3CC, RNF144B, IFNW1, NEDD1, DLL1, ISG20, EXOC3L1, PRDM8, IFNGR2, MOV10, CEACAM1, RPS6KC1, CIMAP1B, SP100, ZFPM2, CHI3L2, FCGR2C, GIMAP2, DCLK3, RHBDL3, NRP2, VSIG10L, HAVCR2, CREM, CCBE1, DHTKD1, OAS1, ADGRD1, TNFSF13B, PHACTR1, ZEB2, BATF3, BAK1, C1QTNF1, CDKL5, LGALS2, SAT1, FAM111A, MARCKSL1, KIAA0040, APOO, NLRC5, HERC6, GARIN1B, CD83, GRHL1, PPM1K, SLC43A3, KCNA1, NFKBIE, GRIP2, LRRC66, ATF3, TFEC, ADAP1, HS3ST3A1, HERC5, ANKFY1, ASPHD2, SHB, UBD, PSMA2, EPSTI1, CPNE8, IFITM2, CBLN3, USP42, UBA7, SHFL, CD34, OSBPL6, NGEF, OTUD4, AMBRA1, PABIR3, SLC39A14, TMEM140, PELI1, PSMB9, MT1A, TLE4, AKT1S1, TRIM34, MAP2, BID, DYNLT1, CLEC1A, MMP25, ARID5A, CH25H, AGTRAP, GBP3, CIITA, CASP4, GBP6, CDC14C, PAX3, SKIDA1, GBP4, IL1B, KYNU, MYD88, TRADD, STX17, RFX5, TIFA, IFIT1, HLA-E, SLC12A7, STAT5A, MLKL, IFIT5, PRPF3, HDC, PDE6H, ZC3H12C, MFSD2A, GPBAR1, ADPRS, HECW2, BHLHE22, YEATS2, SCLT1, SPATA13, RET, NBN, RICTOR, MT1M, SLC25A30, PATL1, TRAF3IP2, CX3CL1, GPBP1, TBC1D9, NFKB1, TRANK1, KIRREL1, SELENOI, EDNRA, PDGFRL, NEURL1B, CASP5, RFPL4AL1, ATP2B1, IL33, STEAP1B, TENT4B, ZBP1, JAM2, PTGS2, CXCL6, B3GALNT1, TRIM26, STARD5, IRF7, APOL3, PCGF5, RHEBL1, LRRTM2, ATP10A, CLEC2D, SIRPB1, INTS12, PLAAT2, SLC7A7, ARHGAP27, CXCL3, INTS6L, KMO, ELF4, TNFAIP3, CXorf38, ARMCX1, ADGRE1, RIGI, SPSB1, BDKRB1, PTGIR, WDFY2, ICAM1, PROX1, RASSF5

Column: 41598_2019_38691_MOESM2_ESM.xlsx-CFT073_vs_Unstimulated_down-downregulated
Caption: CFT073. In total 1196 gene entities were upregulated and 509 gene entities (Supplementary Table **S1**)  Supplementary Table S1
Genes (408): STK38L, TRIM62, FAM216A, LURAP1L, FAXDC2, OSGEPL1, TADA1, CAMKK1, MAP6D1, DNAJB4, MAT2A, GREM2, TMEM131L, SYBU, LDB1, HOXA10, PLEKHH3, PFKFB2, IRAK1BP1, LMTK1, DKK1, PXYLP1, LIN7B, RDH13, KBTBD3, KIT, BICRAL, EMX2, STAM, ZMIZ1, IGF1R, CCDC9B, AGPAT5, KLHL24, EEF2KMT, THBD, SLC40A1, SESN2, RIN1, KLHL3, ATL1, TSC22D3, ZNF30, TEDC1, C1orf35, MEF2D, FAM43A, SWAP70, CDCA7L, EPHB4, FMN2, PRRT1, ZNF667, VMAC, PGAP4, TSC22D2, ZNF34, CXXC5, MAP3K4, TBC1D2, ZNF248, SLC25A42, EGR1, SWSAP1, CYSRT1, EGFL8, ZNF77, TACC2, KLLN, KMT5B, AGAP3, GZF1, SHPRH, EPHB3, SETBP1, ZNF709, DCAF4, OXCT2, ING5, FLYWCH1, SALL2, DISP1, ZNF615, ZNF395, LRRC73, APC, CDH10, KATNAL1, PIK3IP1, ZMYM2, EID2B, METTL21A, MORN4, TRAM2, GLIS1, FAM131A, PELI3, PLCXD1, RHOBTB2, GIT2, USP35, SIX4, FIGN, ZNF844, TOX2, ADORA2B, CYP2R1, SLC46A1, PRIM1, INSYN2A, FHL2, KIF18A, DCLRE1A, RAPGEF6, PIK3C2B, CEP85, VPS37D, PARP16, RFX2, SLC52A1, PHLDA3, ZNF57, ODAD3, PRMT9, MOAP1, NUMBL, TMEM121, SAC3D1, PPAT, SMIM43, HCN3, IRX3, ERRFI1, MBLAC2, ZNF10, PRELID3A, PER2, ZFTA, CEBPA, RAB40C, PAQR7, MRTFB, TRIB3, TRIM45, C2orf81, ZFP69B, PTPRB, FHOD1, SAMD13, AKAP1, CCDC85C, SIPA1L2, DEDD2, RGCC, IER5L, MIEF2, PTGR3, DISP2, SPEG, OSR1, TEX36, FRAT1, ZBTB21, MAST3, LIPT2, AUNIP, TMEM200B, DORIP1, TMEM200A, NUMA1, ZNF514, MKNK2, SCN8A, GDF6, PCDH18, SPDL1, FAM217B, TLE1, ZNF521, ZNF678, WDCP, MFAP3L, MLPH, CAMK2G, SLF2, MACF1, GPATCH11, SCAI, RIMBP3, SMC4, ZNF624, FOXL2, S1PR1, ARID3A, ZNF211, TBX15, ANKRD50, ZNF785, ANKZF1, BAG2, PNMA8B, MAMSTR, SSTR1, ZC3H12D, ZNF254, TMC7, UAP1L1, INKA2, CAPRIN2, GPER1, ZNF439, ANP32A, ZBED8, TIGD2, LRFN4, HIC2, JRKL, RAI1, CPEB1, C9orf40, CCDC89, ZNF850, LOC102723564, GPSM2, LRRC20, CCNG2, PDE7B, HMGB2, RTN4RL1, ANKRD34A, CCDC8, SLC14A1, PDXP, KCNE3, ZNF518A, DAGLB, PGBD2, ZNF571, C19orf73, CCNE1, GNAI1, CEP68, FBXL22, OR52A1, ALS2, ARL4A, SLC20A1, PLCB2, RFXAP, RTL10, NAP1L3, FANCE, POFUT3, CCDC110, BAIAP2, ADNP, ZNF48, LURAP1, HS6ST1, RCOR3, STON1, MISO1, ASTN2, ZNF433, JADE1, ELOVL4, MAPDA, SH3RF1, DSTYK, NAV1, ARHGEF10, RAB7B, LIN54, TRAF4, RGS9BP, HEMK2, ZNF555, SIRT4, ZNF345, ZBED3, MPP2, DBNDD2, RALGDS, ZNF287, FBXO25, KLHDC8B, PHOSPHO2, PTCH1, RCOR2, DENND2C, KCNJ2, HOXA11, CTH, STX1A, ZNF233, ETV1, GPCPD1, RAD54B, EEPD1, ZFP62, LNX2, HOXA13, PPFIA4, FILIP1, CSRNP3, CDKN1A, ZNF331, BRWD1, DDIT3, MESP1, RNF125, CBX8, SHROOM3, E2F7, CEP250, TOX, EGR3, IRX1, PODXL, TRIM65, GDF15, CXCL12, RBM12B, EPOR, AHDC1, MRGPRX1, MMAB, NUDT6, ZNF786, ATP8B1, ATOSA, COA7, ARHGAP18, DSCC1, ERF, RHOBTB1, GARRE1, SLC25A19, RAB3A, ERMN, SYDE2, PLIN2, ZNF713, RARA, TET1, MEX3B, PRPH2, PELI2, APC2, TNS2, H1-0, NUDT18, INAFM2, ADAT2, ZFYVE28, ORAI3, PLD6, SLC22A15, CACFD1, ULBP1, ARRDC4, DCUN1D2, SEC16B, CNNM3, MAST4, UBTF, IL6R, SS18L1, FBXO10, GAS1, RNF112, FAM78A, DPF3, ZNF285, TAMALIN, ADRA2A, TSHZ1, PPT2, PANK1, ZFP69, UTP25, NR2F6, TIGD1, PRPSAP2, ANKMY1, STPG1, MTCL1, DIDO1, KMT5C, TP53INP1, KANSL2, LCA5, GPT2, CNIH3, THAP8, SERAC1, RUNX1T1, PAGR1, H1-1, CARD10, FIGNL2, ADAMTS1, LIPE, ZNF441, CC2D2A, WEE1, SPAAR, SSX2IP

Column: 41598_2019_38691_MOESM1_ESM.docx-0-Gene_symbol
Caption: but not UTI89 induced a significantly higher CXCL10 release compared to CFT073 (Supplementary Fig. **S1**)  Supplementary information
Genes (8): PTCH1, PLCB2, GAPDH, CXCL9, CPEB1, CXCL10, NOD2, TET1

Column: 41598_2019_38691_MOESM7_ESM.xlsx-Sheet1-Unnamed_4
Caption: epithelial cells to a CFT073 infection with an Olink inflammation multiplex immunoassay (Supplementary Table **S6**)  Supplementary Table S6
Genes (76): IL6, OSM, IL7, TNFSF11, IL17A, CCL13, CXCL8, CDCP1, IL4, TGFA, CCL3, ARTN, DNER, TSLP, CD5, BDNF, CCL28, CCL23, TNFSF10, IFNG, SLAMF1, IL20RA, CCL19, GDNF, CST5, CXCL9, MMP10, FGF19, NTF3, IL10RA, CX3CL1, CD244, CD6, CCL8, IL5, TNF, CXCL1, IL2, NRTN, IL33, CSF1, SULT1A1, TNFRSF11B, LIF, CD274, CXCL5, CCL2, TNFSF12, CXCL11, IL10, CXCL10, CCL4, CCL25, VEGFA, TNFSF14, LTA, IL18, ADA, AXIN1, TNFRSF9, HGF, CCL20, KITLG, IL13, CXCL6, S100A12, IL2RB, CCL7, NGF, IL17C, IL12B, LIFR, CCL11, SIRT2, IL10RB, CD40
